Gene lists read by software from the paper's tables and supplementary files (Rummagene). Names were converted to human gene symbols, whatever the organism studied; row order is not kept.

Genes (90): KDR, MCM3, TNFSF9, GPX3, ASPN, SOX9, TRIB3, HLA-DMA, CD1C, MMP13, CCL4L2, TAGLN, LGMN, DNAJB1, TOP2A, CHI3L1, CHAD, VCAN, CD74, NRP1, MMP9, CXCL12, COL3A1, HLA-DQA1, CEBPD, VWF, CD3D, COL8A1, C1QC, NOTCH3, CDH5, CXCL2, ACP5, APOD, HMOX1, PCLAF, PRELP, SLPI, SPP1, CCL20, CTSD, CLU, SOD3, FCN1, CD163, CHI3L2, CCR7, IBSP, VEGFA, MKI67, IL1B, TK1, COL1A2, HLA-DRB5, MGP, NFKBIA, CD14, CLEC10A, ORM2, NR4A2, SEMA3E, LYZ, CD68, ORM1, ACTA2, CD34, HLA-DQA2, FMOD, CTSK, COMP, CD44, PRG4, ASAH1, POSTN, COL4A1, RGS5, HSPA1A, CD2, ANXA1, ACKR3, PLXND1, SCRG1, OGN, ACAN, PLVAP, PECAM1, COL1A1, MIF, CTSB, FLT1
Column: 41598_2024_78675_MOESM4_ESM.xlsx-Sheet1-Gene_name

Paper: PMC11549379
